Source: Rummagene, which extracts columns of genes from supplementary tables. Genes are given as human symbols even where the study used another organism, and not in the table's order.

Genes (88): ACE, ACE2, ADAM17, ADAR, AGTR1, C1R, C2, C3, C3AR1, C4A, C5, C5AR1, C6, CASP1, CCL2, CFB, CFD, CGAS, CSF2, CSF3, CXCL10, CXCL8, CYBB, EGFR, EIF2AK2, F13A1, F2, FCGR2A, FGA, HBEGF, IFIH1, IFNA1, IFNAR1, IFNB1, IKBKB, IKBKE, IL12A, IL1B, IL2, IL6, IL6R, IL6ST, IRAK1, IRF3, IRF9, ISG15, JAK1, JUN, LOC102723407, MAP3K7, MAPK14, MAPK8, MAS1, MASP1, MAVS, MBL2, MMP1, MMP3, MX2, MYD88, NFKBIA, NLRP3, NRP1, OAS1, PIK3R2, PLCG1, PRKCA, RELA, RIGI, RPL18, RPS11, SELP, STAT1, STAT2, STAT3, STING1, SYK, TAB2, TBK1, TLR2, TLR3, TLR7, TMPRSS2, TNF, TNFRSF1A, TRAF3, TRAF6, VWF
Column: 40824_2023_357_MOESM7_ESM.xlsx-Sheet1-Gene_Name
Caption: the compounds K-4 and M-4 in SARS-CoV-2 Omicron spike protein-infected lung organoid models (Fig. **7**)  Additional file 7

Genes (9): CCL2, CXCL1, CXCL2, CXCL6, CXCL8, CXCR6, PF4, TFF2, XCL1
Column: 40824_2023_357_MOESM8_ESM.xlsx-Kulasinghe_et_al-Gene_symbol
Caption: block virus infection. Several papers have reported similar mechanisms of action of small-molecule agents [65–6**8**]  Additional file 8

Genes (88): ABL1, ALCAM, ANXA1, API5, ARID1A, ATP2A2, ATP5F1D, BCL2L1, BCL6, BRD2, BRD4, C1R, C1S, C2, CAPN2, CCL18, CCND1, CD14, CD9, CDC25B, CEBPB, COL5A1, COL6A3, COX6A1, CTNNB1, CTSH, DDIT3, DNMT1, DUSP1, E2F4, ETS2, FCGRT, FUBP1, G6PD, GDF15, GNA11, H3C10, HLA-DMA, HLA-F, IL1R1, IL6ST, ILF3, ITPK1, JAK1, JUNB, LAMA5, LGALS9, LTBP1, LTBR, MAPK14, MAPK3, MDM2, MLPH, NDUFB4, NDUFS7, NDUFS8, NFE2L2, OAT, PCK2, PCNA, PEBP1, PML, POLR2A, PRDX5, PRKACA, PRKCD, PSMB5, PSMB8, RELA, SBNO2, SDHA, SERINC1, SERINC5, SF3A3, SF3B1, SFN, SIGLEC1, SIRPA, SPOP, SREBF1, STAT2, STAT3, TRAF7, TXNIP, TYK2, UBA7, VCAN, VEGFA
Column: 40824_2023_357_MOESM4_ESM.xlsx-Kulasinghe_et_al-Gene_symbol
Caption: describing how genes were expressed in SARS-CoV-2 Omicron variant PV-infected LOs (Fig. S5A, Table S**4**)  Additional file 4

Genes (284): A2M, ABL1, ACTA2, ACTB, ADH1A, ADH1B, ADH1C, AKT1, ALCAM, ALDOA, ANP32B, ANXA1, API5, APOL6, APP, ARID1A, ATOX1, ATP2A2, ATP5F1D, ATP5ME, B2M, BAGE, BAX, BCL2L1, BCL6, BRD2, BRD4, C1QA, C1QB, C1QBP, C1R, C1S, C2, C3, C7, CAPN2, CCL15, CCL18, CCND1, CD14, CD163, CD164, CD276, CD4, CD44, CD46, CD47, CD53, CD55, CD63, CD68, CD74, CD81, CD9, CD99, CDC25B, CDK4, CDKN1A, CDKN1B, CEACAM6, CEBPB, CFB, CFI, CKLF, CLU, COL1A1, COL1A2, COL3A1, COL5A1, COL5A2, COL6A3, COX4I1, COX5B, COX6A1, COX6B1, CSF1, CSF1R, CSF3R, CTNNB1, CTSH, CTSL, CTSS, CUL1, CXCL16, CYBB, DAB2, DDB2, DDIT3, DDIT4, DNMT1, DST, DTX3L, DUSP1, E2F4, EIF4EBP1, ENG, ETS1, ETS2, EWSR1, FCER1G, FCGR2A, FCGRT, FH, FLNA, FLNB, FN1, FUBP1, FURIN, G6PD, GDF15, GLS, GNA11, GNAS, GNG12, GPI, GPX1, GPX4, GRB2, H3-3A, H3-5, H3C10, H3C2, HIF1A, HK1, HLA-A, HLA-B, HLA-C, HLA-DMA, HLA-DMB, HLA-DPA1, HLA-DRA, HLA-DRB3, HLA-DRB4, HLA-E, HLA-F, HSP90B1, IDH1, IDH2, IFI16, IFI27, IFI35, IFI6, IFITM1, IFITM2, IFNGR1, IFNGR2, IGF2R, IL13RA1, IL1R1, IL6ST, ILF3, IRF9, ITGA3, ITGA5, ITGAV, ITGB1, ITGB2, ITPK1, JAK1, JUNB, JUP, KMT2D, KRT18, KRT19, KRT7, LAMA5, LAMP1, LCP1, LDHB, LGALS3, LGALS9, LRP1, LTBP1, LTBR, LY6E, LYZ, MAP2K2, MAPK14, MAPK3, MAPKAPK2, MBNL1, MCL1, MDM2, MIF, MLPH, MRC1, MS4A6A, MUC1, MX1, NASP, NDUFA1, NDUFA11, NDUFA13, NDUFB10, NDUFB4, NDUFB7, NDUFS7, NDUFS8, NFE2L2, NOTCH1, OAT, OAZ1, PARP4, PARP9, PCK2, PCNA, PDGFRB, PEBP1, PFKFB3, PKM, PML, POLR2A, PRDX5, PRKACA, PRKCD, PSMB10, PSMB5, PSMB7, PSMB8, PSMB9, PTEN, PTPN11, PYCR2, RAB7A, RAD21, RBX1, RELA, RHOA, RHOB, RPL7A, RPS27A, RPS6, S100A9, SBNO2, SDHA, SERINC1, SERINC5, SERPINA1, SERPING1, SF3A1, SF3A3, SF3B1, SFN, SFTPA1, SGK1, SHC1, SIGLEC1, SIRPA, SLC1A5, SLC25A1, SMAD4, SMARCA4, SOD1, SPOP, SREBF1, SSX1, STAT1, STAT2, STAT3, STAT6, TAP1, TAP2, TECR, TGFBR2, TNC, TNFRSF14, TNFRSF1A, TNFSF10, TPM1, TPM4, TPSB2, TRAF7, TUBB, TWF1, TXNIP, TYK2, TYMP, U2AF1, UBA7, UBB, UQCR11, VCAN, VEGFA, ZEB2
Column: 40824_2023_357_MOESM3_ESM.xlsx-Sheet1-gene_name
Caption: infected controls. Here, the list of genes upregulated in the patient was presented (Table S**3**)  Additional file 3

Genes (449): ABCC2, ACOD1, ACSL1, ACTB, ADA2, ADGRE1, ADGRG3, ADRA2A, AIM2, AKR1B10, ALDH3A1, ALOX5AP, ALPK1, ALPL, ANKRD22, ANP32A, ANXA2R, APBB1IP, APOBEC3A, APOL6, AQP9, ARHGAP9, ARHGDIB, ARL5B, ARLN, ARRB2, ARSL, ATP5MF, ATP7B, BASP1, BCL2A1, BCL2L14, BCL3, BEST1, BIN2, BLOC1S1, BPI, C1QB, C1QC, C3AR1, C5AR1, C6, CA1, CA12, CACNA1A, CACNA1E, CALHM6, CAMP, CAPZA1, CARD16, CASP4, CASP5, CBX4, CCDC38, CCDC60, CCL11, CCL18, CCL19, CCL2, CCL3, CCL4, CCL7, CCL8, CCR1, CD37, CD38, CD48, CD53, CD55, CD69, CD74, CDA, CDH2, CDHR5, CEACAM1, CEACAM3, CEACAM6, CERS6, CETN1, CFAP276, CFAP300, CFL1, CHI3L1, CHI3L2, CHIT1, CHRAC1, CKLF, CLC, CLDN2, CLEC12A, CLEC12B, CLEC1A, CLEC4A, CLEC4D, CLEC4E, CLEC7A, CMC2, COL9A2, COXFA4L3, CPA5, CPLX2, CR1, CRISP3, CRYAB, CSF2RB, CSF3R, CST7, CSTA, CTF1, CTSE, CTSS, CXCL10, CXCL16, CXCL17, CYBB, CYP19A1, CYP4F3, CYP7B1, CYSTM1, CYTIP, DAPP1, DBNDD1, DCUN1D3, DDX60, DDX60L, DHRS9, DMBT1, DNAAF1, DNAAF3, DOK3, DYNLT1, EIF1B, EIF2AK2, EPSTI1, EVI2B, F5, F8A1, FAM8A1, FAR2, FCAR, FCER1G, FCGR1A, FCGR2A, FCGR2C, FCGR3A, FCGR3B, FCN1, FCRLA, FDCSP, FFAR2, FGL2, FGR, FHL3, FKBP1A, FPR1, FPR2, FREM2, FYB1, G6PD, GAB4, GAPT, GBP1, GBP3, GBP4, GBP5, GCA, GCH1, GCNT3, GINS4, GK, GLDN, GLRX, GMFG, GMPR, GNG2, GNG5, GNLY, GPATCH2, GPR141, GPR65, GPR84, GPSM3, GPX2, GTSF1, H2AC20, H2BC21, H2BC5, HAMP, HBA1, HBA2, HCAR1, HCAR2, HCK, HCST, HERC5, HERC6, HESX1, HLA-DRB5, HP, HPGDS, HS3ST3A1, HSH2D, HSPB6, IDO1, IFI30, IFI44, IFI44L, IFI6, IFIH1, IFIT1, IFIT2, IFIT3, IFIT5, IFITM1, IFITM2, IFITM3, IFNA6, IGSF6, IL17C, IL18RAP, IL1A, IL1RN, IL27, IL2RG, IRF2, IRF7, IRF9, ISG15, JAK3, JUND, KCNE1, KCNH7, KCNJ2, KLHL33, KLK10, KRT81, LAMP3, LCE1C, LCN2, LCP1, LCP2, LGALS9, LILRA1, LILRA5, LILRA6, LILRB2, LILRB3, LMNB1, LMO2, LPAR6, LRFN1, LRRK2, LST1, LTF, LY6E, LY6G5C, LY86, LY96, LYN, MAP2K6, MAP3K7CL, MARCKS, MCTP2, MCTS1, MGAM, MIER1, MILR1, MMP25, MMP8, MNDA, MPV17, MROH8, MS4A7, MSMO1, MX1, MX2, MXD1, NBN, NCF4, NEMP2, NFKBID, NME1, NMI, NOP10, NT5C3A, NTNG2, OAS1, OAS2, OAS3, OASL, ODAD1, OLIG1, OLR1, OTX1, P2RY13, P2RY14, PADI2, PAK1, PARP9, PATL1, PCGF5, PDE4B, PDGFRL, PELI1, PFN1, PGLYRP1, PHF11, PI4K2B, PIGR, PIK3AP1, PILRA, PIM2, PKLR, PLAAT2, PLAC8, PLBD1, PLEK, PLP2, POPDC3, POU2AF1, PRSS16, PSENEN, PSMA4, PSME3, PSTPIP2, PTK2B, PTMS, RAB8A, RAB8B, RABGAP1L, RAC2, RBP4, REPS2, RFX1, RGL4, RGS18, RGS4, RHOH, RIGI, RIPOR2, RNASE2, RNASE3, RNF19B, RP2, RPH3A, RSAD2, RTP4, S100A11, S100A12, S100A8, S100A9, S100P, SAA1, SAMD9, SAMD9L, SAMSN1, SCP2D1, SELL, SERF2, SERPINA1, SERPINB9, SEZ6L2, SF3A2, SF3B4, SH3BGRL3, SHFL, SIGLEC14, SIGLEC5, SIGLEC7, SIRPB1, SLAMF7, SLC26A8, SLC30A4, SLC39A8, SLC5A7, SLC9B2, SMAP2, SP110, SP140, SP140L, SPAG6, SPATA16, SPI1, SPRR2E, SPTLC2, SRBD1, SRGN, ST6GAL2, STAP1, STARD5, STAT1, STAT2, STAT4, STRN4, SULT1B1, SYAP1, SYN1, TAOK3, TARP, TASL, TCN1, TET2, TFEC, TIMM23, TLE4, TLR1, TLR7, TMEM154, TMEM71, TMT1B, TNF, TNFAIP6, TNFSF10, TNFSF13B, TNFSF14, TNFSF8, TNIP3, TOP2A, TOR1B, TPP1, TPSB2, TREM1, TREML4, TRIM21, TRIM22, TRIM38, TRIM5, TRIR, TRPA1, TYROBP, UBE2L6, UCP2, USB1, USP15, VHL, VKORC1L1, VSIG10L, VWA7, WAS, WIPF1, WNT7B, XAF1, XRN1, YPEL3, ZBP1, ZC3HAV1, ZDHHC19, ZNF385A, ZNF497
Column: 40824_2023_357_MOESM6_ESM.xlsx-Sheet1-Gene_name
Caption: recent study included various lung cell line analysis results in addition to patient samples [**6**]  Additional file 6

Paper: PMC9974403
